Paper: PMC7857493
Source: Rummagene, which extracts columns of genes from supplementary tables. Genes are given as human symbols even where the study used another organism, and not in the table's order.

Column: mmc3.xlsx-Table_S8-Unnamed_7
Caption: Tables S1–S13
Genes (21): ABCC9, CHAMP1, DNAH3, FAM110C, IL6ST, INPP5K, KAT7, LIPI, LRIG3, LRRFIP2, MAGEA9, MYZAP, NDUFS2, PICK1, PRSS3, RNGTT, RYR1, SMCHD1, SMCR8, UTP18, VPS13D
